Gene lists read by software from the paper's tables and supplementary files (Rummagene). Names were converted to human gene symbols, whatever the organism studied; row order is not kept.

Genes (48): ANXA2, ANXA5, ATP1A1, BCAN, CA12, CCDC80, CCL8, CD14, CD2, CD3E, CD68, CD79A, CD8A, COL18A1, COL4A1, COL4A2, COL5A1, COL5A2, CTSG, DERL3, DSG1, DSG3, DUX4, EEF1G, EPAS1, ERBB3, F7, FCGR2A, GATA2, GBP5, HDC, HPGD, HSPG2, ITGAL, KIT, LGMN, MMP14, MZB1, NOTCH3, PDGFRB, PECAM1, PLVAP, POSTN, POU2AF1, PRAME, RHAG, SIGLEC1, XBP1
Column: DataSheet1.pdf-2-Gene

Genes (5): CDHR1, FGFR3, KLF5, POU3F1, WNT3
Column: DataSheet1.pdf-5-Enriched_in

Genes (14): CDKN1A, COL17A1, DHCR24, DMKN, DSG1, DST, GJA1, ITGB4, LAD1, LAMB3, POSTN, SFRP1, TMEM45A, TNC
Column: DataSheet1.pdf-5-Gene

Genes (29): ANXA2, ANXA5, BCAN, CA12, CCL8, CD2, CD34, CD3E, CD8A, COL4A1, COL4A2, CXCL10, DSG1, DSG3, EEF1G, EPAS1, ERBB3, GBP5, IFIT2, IFIT3, ITGAL, LAPTM4B, POSTN, PRAME, S100A1, STAT1, TFAP2A, THBS1, WARS1
Column: DataSheet1.pdf-6-Gene

Paper: PMC13771791
